Paper: PMC12398589
Gene lists read by software from the paper's tables and supplementary files (Rummagene). Names were converted to human gene symbols, whatever the organism studied; row order is not kept.

Column: 42003_2025_8758_MOESM2_ESM.xlsx-Supplementary_Figure_3-p16
Genes (32): VWA1, VAT1, LACTB2, THOP1, B4GALT1, CD40, CCL11, PDCD1LG2, ACVRL1, PSPN, CDCP1, C1QA, NT5C3A, NECTIN2, IL6, ACAA1, SPINK4, VPS37A, APEX1, PEAR1, BRK1, CXCL1, HGF, IGF2R, TNFRSF10B, TCEAL1, TNFRSF9, AKR1B1, DAG1, NOMO1, CCL3, ICAM4
